Source: Rummagene, which extracts columns of genes from supplementary tables. Genes are given as human symbols even where the study used another organism, and not in the table's order.

Genes (177): ANXA1, ARG1, ARG2, B2M, BIRC5, BTLA, CADM1, CALR, CCL1, CCL11, CCL17, CCL19, CCL2, CCL20, CCL21, CCL22, CCL24, CCL26, CCL28, CCL3, CCL4, CCL5, CCL7, CCR10, CCR4, CCR5, CCR6, CCR7, CD160, CD2, CD226, CD244, CD247, CD27, CD274, CD28, CD3D, CD3E, CD3G, CD40, CD40LG, CD48, CD58, CD70, CRTAM, CSF1, CTLA4, CX3CL1, CXCL1, CXCL10, CXCL11, CXCL12, CXCL13, CXCL16, CXCL2, CXCL3, CXCL5, CXCL6, CXCL8, CXCL9, CXCR2, CXCR3, CXCR4, CXCR5, DNMT1, EDNRB, EZH2, GZMB, HAVCR1, HAVCR2, HLA-A, HMGB1, HSP90AA1, HSP90AB1, HSP90B1, HSPA12A, HSPA12B, HSPA13, HSPA14, HSPA1A, HSPA1B, HSPA2, HSPA4, HSPA5, HSPA6, HSPA8, HSPA9, ICAM1, ICOS, ICOSLG, IDO1, IDO2, IFNA1, IFNA10, IFNA13, IFNA14, IFNA16, IFNA17, IFNA2, IFNA21, IFNA4, IFNA5, IFNA6, IFNA7, IFNA8, IFNB1, IFNE, IFNG, IFNW1, IL10, IL12A, IL12B, IL13, IL1A, IL1B, IL2, IL4, IRF5, ITGB2, KLF2, KLRK1, LAG3, LAIR1, LGALS9, MAGEA4, MDM2, MICA, MICB, NECTIN3, NOS1, NOS2, NOS3, NT5C, PDCD1, PDCD1LG2, PDIA3, PRF1, RAET1E, RAET1G, SLAMF1, SLAMF6, SLAMF7, SLAMF8, SLAMF9, SMC3, STAT1, TAP1, TGFB1, TIGIT, TIMD4, TLR1, TLR10, TLR2, TLR3, TLR4, TLR5, TLR6, TLR7, TLR8, TLR9, TNF, TNFRSF14, TNFRSF18, TNFRSF25, TNFRSF4, TNFRSF8, TNFRSF9, TNFSF14, TNFSF15, TNFSF18, TNFSF4, TNFSF8, TNFSF9, TP53, VEGFA, VSIR, VTCN1
Column: jitc-2021-004302supp011.xlsx-immunecyclegeneset-Metagene

Genes (767): ABAT, ABCA1, ABCB1, ABCD1, ABHD3, ABTB1, ACADM, ACAP1, ACP5, ACTG1, ACTN4, ACTR3, ADA2, ADAM12, ADAM28, ADAM8, ADAMTS12, ADAMTS3, ADCY9, ADGRE1, ADGRE3, ADRM1, AHCYL1, AHCYL2, AHNAK, AHSA1, AICDA, AIF1, AIM2, AKNA, AKR7A3, AKT3, ALCAM, ALDH1A2, ALDH3A2, ALDH9A1, ALOX15, AMPD2, AMT, ANK1, ANKRD22, ANXA5, APOBEC3A, APOL3, AQP3, AQP9, ARHGAP10, ARHGAP15, ARHGAP25, ARL1, ASB2, ASGR1, ASGR2, ATIC, ATM, ATP10D, ATP5F1A, ATP5F1B, ATP5MG, ATP6V1A, ATP6V1B2, AXL, B3GALNT1, B3GALT2, B3GAT1, BACH2, BASP1, BBS12, BCL11B, BCL2, BCL2L1, BCL6, BIRC3, BIRC5, BLK, BMI1, BRIP1, BST1, BST2, BTN2A2, BTN3A2, BTNL8, BZW2, C1GALT1C1, C1QB, C1QC, C1orf162, C1orf54, C2CD4A, C2CD4B, C3AR1, C5AR2, C5orf15, CA2, CALD1, CAMTA1, CAPG, CAPZA1, CARD8, CASP3, CASP5, CASQ1, CAVIN2, CBX6, CCDC88A, CCL1, CCL13, CCL14, CCL18, CCL20, CCL21, CCL23, CCL26, CCL3L1, CCL3L3, CCL4, CCL5, CCNA1, CCNA2, CCNB1, CCR2, CCR5, CCR7, CCR9, CCT6B, CD101, CD109, CD14, CD151, CD160, CD180, CD19, CD1D, CD2, CD200, CD207, CD209, CD22, CD27, CD300E, CD300LB, CD300LF, CD302, CD33, CD36, CD37, CD38, CD3D, CD3E, CD3G, CD4, CD40, CD47, CD48, CD52, CD53, CD55, CD59, CD6, CD63, CD68, CD69, CD7, CD70, CD72, CD79B, CD83, CD84, CD86, CD8A, CD96, CDA, CDC25C, CDC5L, CDC7, CDH2, CDH3, CDHR1, CDK5, CDK5R1, CDKN3, CEACAM3, CEACAM8, CEBPA, CENPF, CETN3, CFHR3, CFL1, CFLAR, CFP, CHRM3, CHST12, CHST15, CLCN5, CLEC10A, CLEC17A, CLEC1A, CLEC4A, CLEC4C, CLEC5A, CLEC7A, CLEC9A, CLIC2, CLIC3, CLTB, CMA1, CMKLR1, CNPY3, CNPY4, CNR1, CNR2, COL23A1, COL4A1, COL4A4, COL5A3, COX7A2L, CPA3, CPM, CR2, CREB1, CREB3L4, CREB5, CRTAM, CRTC2, CRTC3, CRYBB1, CSE1L, CSF1, CSF1R, CSF2, CSF2RA, CSF3R, CSNK2A2, CSRP2, CSTA, CSTB, CTBS, CTPS1, CTSD, CTSG, CTSS, CTSZ, CXCL1, CXCR1, CXCR2, CXCR4, CXCR6, CYBB, CYLD, CYP27A1, CYP27B1, CYRIA, CYTH1, DAB1, DAB2, DACH1, DAPK1, DAPK2, DAPP1, DARS1, DAXX, DAZAP2, DBNL, DCAF12, DDX17, DDX55, DEPDC5, DGKH, DHFR, DLC1, DLEU7, DLL4, DNAJC12, DOC2B, DOCK9, DPP4, DPYD, DRC2, DUSP14, DUSP2, DUSP6, DYNLL1, DYRK2, EGR3, EIF1, EIF3M, EIF4A1, ELMO2, ELMOD3, EMP1, EMP3, ENC1, ENG, ENPP1, ENTPD5, ERBB3, ESCO2, ETS1, EVI5, EXO1, EXOC6, EXOSC9, EZH2, F11R, F12, F13A1, FABP1, FABP5, FADD, FASLG, FBXO30, FCAR, FCER1A, FCER1G, FCGR1A, FCGR2A, FCGR2B, FCGR2C, FCGR3A, FCGR3B, FCN1, FCRL1, FCRL2, FCRL3, FCRL4, FCRL5, FCRL6, FCRLA, FERMT3, FES, FFAR2, FGF18, FGF2, FGF7, FKBP4, FLT3LG, FN1, FOSB, FOSL1, FOXP3, FPR1, FPR2, FRAT2, FRMD4A, FST, FSTL1, FTL, FUCA1, FURIN, FUT4, FUT5, FYN, FZD2, FZR1, GAB3, GABARAP, GASK1B, GATA2, GATA3, GATM, GBP3, GDE1, GEMIN6, GFPT2, GIPR, GLIPR1, GLS2, GLUD1, GM2A, GMPR, GNAI1, GNG7, GNLY, GPR137B, GPR18, GPR183, GPR25, GPR27, GPR65, GPRC5C, GPSM3, GPT2, GPX1, GRB2, GREM2, GRIN1, GSS, GSTA4, GUSB, GZMA, GZMH, GZMK, GZMM, HAL, HAPLN3, HAVCR1, HDAC9, HDC, HDGFL2, HELLS, HEY1, HIGD1A, HIVEP2, HK3, HLA-DMB, HLA-DOB, HLA-DPA1, HLA-DPB1, HLA-DQA1, HLA-DQA2, HLA-E, HNMT, HOXA1, HRH1, HS2ST1, HS3ST1, HSD11B1, HSPA4, HSPA6, HSPB6, HTR2B, HUNK, HVCN1, IARS1, ICAM2, ICAM3, IDH3A, IFI16, IFITM2, IFT80, IGF1, IGF2, IGFBP5, IGSF6, IKZF1, IL10RB, IL12A, IL17A, IL17C, IL17F, IL17RA, IL17RC, IL17RE, IL18BP, IL1RN, IL21R, IL23A, IL26, IL2RB, IL32, IL34, IL3RA, IL4R, IL5RA, ILDR1, INKA2, INPP5F, IRAG2, IRF1, ISM2, ITGA2B, ITGA4, ITGA9, ITGAL, ITGAM, ITGB1, ITGB2, ITGB4, ITIH2, ITK, IVNS1ABP, KANK2, KDM4C, KIF11, KIR2DL1, KIR2DL2, KIR2DL3, KIR2DS1, KIR2DS2, KIR2DS4, KIR2DS5, KIR3DL1, KIR3DL2, KIRREL3, KLF5, KLHL21, KLHL7, KLRC1, KLRF1, KLRG1, KNTC1, KRT23, KRT80, KRT86, L1CAM, LAIR2, LAMC1, LAMP2, LAMP3, LCK, LCORL, LDB3, LGALS1, LGMN, LILRA5, LILRB5, LIME1, LIPA, LMNB1, LONRF3, LRP1, LRRC32, LRRC42, LSP1, LST1, LTC4S, LTK, MAGED1, MAK, MAN1B1, MAPK7, MARCKSL1, MARCO, MBP, MC5R, MDH1, METRNL, METTL21A, MFAP3L, MGAM, MICA, MICAL3, MICB, MINPP1, MLST8, MMD, MMP12, MMP15, MMP25, MNDA, MOCOS, MPL, MPZL1, MRC1, MS4A1, MS4A2, MS4A6A, MSRB1, MYC, MYL6B, NAA16, NCAM1, NCF1, NCOA4, NCR1, NCR2, NDUFB9, NEFL, NFATC2IP, NFKBIA, NIBAN3, NKG7, NME8, NOL11, NOS2, NOTCH3, NPL, NR4A3, NRP1, NRP2, NTRK1, NUCB2, NUF2, OFD1, OGT, OSBPL1A, P2RX5, P2RY10, P2RY14, PARVG, PDCD1, PDCD1LG2, PDCD6, PDE4B, PDE6C, PDGFRL, PDIA4, PDPN, PELO, PGGHG, PHLDA1, PHRF1, PIK3IP1, PILRA, PKD2L2, PKM, PLA2G4A, PLAU, PLEK, PNOC, PNPLA6, PORCN, PQBP1, PRC1, PRDX1, PROK2, PRSS23, PSAP, PSAT1, PSMC4, PTGDR2, PTGER2, PTGES2, PTGIR, PTGS1, PTGS2, PTRH2, RAB1A, RAB27B, RAB38, RAE1, RAET1E, RALB, RARA, RBMS3, RCSD1, RDX, REPS1, RETNLB, RETREG1, RGS1, RGS16, RHOA, RNASE2, RNASE3, RNF125, RNF128, RNF141, RPL37A, RPS24, RPS7, RPS9, RRAGD, RRP12, RTKN2, RUBCN, RUNX2, RYR1, S100A12, S100A4, S100A8, S100A9, SAMSN1, SAV1, SCG2, SDCBP, SEC14L1, SELE, SELL, SELP, SERTAD2, SETD7, SFXN3, SH2D6, SH3KBP1, SIGLEC1, SIGLEC10, SIGLEC14, SIGLEC5, SIGLEC6, SIGLEC7, SIGLEC8, SIGLEC9, SIK1, SIRPA, SIRPG, SIT1, SKAP1, SLA, SLAMF9, SLC15A3, SLC18A2, SLC25A37, SLC35B3, SLC6A4, SLC7A7, SMAD4, SMCO4, SNURF, SORL1, SOX5, SP100, SPCS3, SPIB, SPP1, SRA1, ST3GAL6, ST8SIA4, STAB1, STAC, STAP1, STAT5A, STAT5B, STEAP4, STX4, SYNM, TACSTD2, TAGAP, TAL1, TBX21, TCL1A, TEX264, TFEC, THBD, THUMPD2, TIGIT, TIMM13, TIPIN, TLR8, TLR9, TMBIM6, TMED2, TMPRSS3, TNFAIP2, TNFRSF10C, TNFRSF11A, TNFRSF17, TNFRSF1A, TNFRSF6B, TNFSF14, TNIP2, TOGARAM2, TOX4, TPK1, TRADD, TRAF1, TRAF3IP2, TRAT1, TREM1, TREM2, TREML1, TREML4, TRIB2, TSLP, TXNIP, TYRO3, UBA52, UBASH3A, UBD, ULBP1, UPK3A, UPP1, UQCRB, USP9Y, VCAM1, VIM, VNN1, VNN2, WIPF1, WNT5B, XPO6, XRCC6, YBX2, ZAP70, ZCCHC2, ZCRB1, ZEB2
Column: jitc-2021-004302supp010.xlsx-Supplementary_Table_3-Metagene

Paper: PMC8984016
